Gene lists read by software from the paper's tables and supplementary files (Rummagene). Names were converted to human gene symbols, whatever the organism studied; row order is not kept.

Genes (20): AHSG, ANKRD30A, C6orf58, CIMAP1A, DAPP1, DNAH12, FAM111B, KIF5C, KRT4, LYPD6, NPC1L1, OPRD1, PHF24, PROX1, PSAPL1, PTK7, RIBC2, S1PR5, SH2D1B, TTC24
Column: 12931_2023_Article_2532.nxml--Name
Caption: was performed in CD147-silenced cells. Total 1436 DEGs were determined, including 834 up-regulated and 60**2**  Top 10 up-regulated and 10 down-regulated DEGs in CD147-silenced LUAD tissuesC6orf58PROX1TTC24SH2D1BNPC1L1OPRD1PHF24DNAH12ODF3DAPP1KRT4RIBC2ANKRD30ALYPD6AHSGKIF5CPSAPL1S1PR5FAM111BPTK7

Paper: PMC10601207
